Paper: PMC7582922
Gene lists read by software from the paper's tables and supplementary files (Rummagene). Names were converted to human gene symbols, whatever the organism studied; row order is not kept.

Column: 41598_2020_Article_74650.nxml--Gene
Caption: (MAF < 0.001) displayed nominal significance levels of p value < 10–3 (Tables 5, **6**)  SKAT-O results of rare variants: rare variants are defined as MAF < 0.01 or missing in gnomAD with an additional dataset MAF filter < 0.02ALG11CST4NOTCH4PODNL1RBM12RNF135RNF152SLIT3TRIM56VCX3A
Genes (10): RNF135 RBM12 TRIM56 ALG11 CST4 VCX3A RNF152 SLIT3 PODNL1 NOTCH4
